Gene lists read by software from the paper's tables and supplementary files (Rummagene). Names were converted to human gene symbols, whatever the organism studied; row order is not kept.

Genes (17): ABCA7, BIN1, CASS4, CD2AP, CD33, CLU, CR1, EPHA1, FERMT2, INPP5D, MS4A6A, NME8, PICALM, PTK2B, SLC24A4, SORL1, ZCWPW1
Column: supp_3.2.e141_e-tables.xlsx-Table_e-1-Gene
Caption: Data Supplement

Genes (5): ABCA7, CASS4, MS4A6A, NME8, ZCWPW1
Column: supp_3.2.e141_e-tables.xlsx-Table_e-2-Unnamed_3
Caption: Data Supplement

Genes (20): ABCA7, BIN1, CASS4, CD2AP, CD33, CELF1, CLU, CR1, EPHA1, FERMT2, HLA-DRB1, INPP5D, MEF2C, MS4A6A, NME8, PICALM, PTK2B, SLC24A4, SORL1, ZCWPW1
Column: supp_3.2.e141_e-tables.xlsx-Table_e-3-Unnamed_0
Caption: Data Supplement

Paper: PMC5406839
